Paper: PMC9931303
Gene lists read by software from the paper's tables and supplementary files (Rummagene). Names were converted to human gene symbols, whatever the organism studied; row order is not kept.

Column: pdig.0000007.s003.docx-0-Gene_identifier
Caption: **S2 Table**  Top 25 proteins included in the machine learning model, ordered by their estimated ‘relevance’ scores (Methods).Red writing indicates proteins involved in the complement system. Blue writing indicates proteins involved in coagulation.(DOCX)  Click here for additional data file
Genes (25): SERPING1 SHBG F11 PF4 C1QC F5 F2 B2M C5 SERPINA1 TTR C1QA F12 VWF C4B PLG TFRC KLKB1 AHSG F10 LPA SERPINC1 C1QB A2M HPX
